Paper: PMC11586762
Gene lists read by software from the paper's tables and supplementary files (Rummagene). Names were converted to human gene symbols, whatever the organism studied; row order is not kept.

Column: JEM_20240699_TableS2.docx-0-Unnamed_1
Genes (5): CASP10, CD46, FANCC, PRF1, TBX1

Column: JEM_20240699_TableS4.docx-0-Gene
Genes (46): ADAMDEC1, ADGRA1, AHNAK2, AKNA, APOL1, ARHGEF26, BDKRB1, BTNL8, CABS1, CCDC116, CD164, CENPF, COPS7A, COX8C, DUXA, DZIP1L, F10, FAM209B, FDXACB1, FHL2, FOXI2, HLA-C, INO80C, KLHL21, KRT84, METRN, MKI67, MTCL3, OR12D1, PEG3, PLA2G2A, PMF1-BGLAP, PRAMEF12, PRC1, PRKRA, PRR22, RNASE3, RNF149, SKA3, SLC9A3, SNRK, SPMIP9, SPON2, TAS2R5, TMEM120B, ZNF726

Column: JEM_20240699_TableS7.docx-0-Gene
Genes (24): ADAMDEC1, ADGRA1, AKNA, ARHGEF26, BDKRB1, BTNL8, CCDC116, CD164, CENPF, COPS7A, F10, FDXACB1, FHL2, FOXI2, KLHL21, KRT84, PLA2G2A, PRC1, PRR22, RNASE3, RNF149, SLC9A3, SPON2, ZNF726
